Paper: PMC12786568
Source: Rummagene, which extracts columns of genes from supplementary tables. Genes are given as human symbols even where the study used another organism, and not in the table's order.

Column: molecules-31-00079.nxml-Table_1-Gene_Symbol
Genes (6): NCOA4, ATG5, SFXN1, MAP1LC3B, GPX4, FTH1
